Source: Rummagene, which extracts columns of genes from supplementary tables. Genes are given as human symbols even where the study used another organism, and not in the table's order.

Genes (443): UNC93B1, BIN2, PIK3AP1, ARID3A, IFI30, RPL23A, AMPD2, RASGRP2, GNAI2, ZDHHC1, LILRA2, ARPC2, STK17B, APOBEC3A, EIF3E, MYO1F, ANKRD13D, CORO1A, ARPC1B, ZFAND5, HHEX, LSM10, PHF19, SSBP4, EIF4E2, IMPDH1, VMA22, RXRA, CCND3, ARHGAP27, AGTRAP, SUN2, ICAM2, CXCL16, PKN1, IFITM2, ICAM4, UBE2J1, FCER1G, CIRBP, CD52, RHOB, NACA, KLF2, SLC11A1, NCF2, HLA-C, SRSF5, PFDN6, ITGAL, ARL6IP5, PSMB10, SERPINA1, RPL35A, HCK, CRBN, LYPLA1, DRAP1, RGS18, DPEP2, RASSF5, ARPC3, HCLS1, STX10, CAP1, RSL1D1, LTA4H, MKRN1, CD37, RPL21, EEF2, CDC42EP3, SLC24A4, FGR, CD55, LGALS9, PTGES3, LILRB2, WARS1, CPPED1, LFNG, ITGA4, CALHM2, GNB2, SEC11A, FXYD5, LRRFIP1, FKBP1A, PRAM1, GSTK1, RPL4, SNX10, PRR13, GYG1, TMC6, PABPC4, VMP1, ARHGDIB, PPDPF, LCP1, ZBTB7A, SNX18, GMFG, RGS19, SCIMP, FAM110A, RALB, SVIL, RBM3, PPP1CA, PGK1, TMEM134, DAZAP2, RPL18A, ARRB2, PPM1G, CDC42, LMO2, MAP3K1, RNF144B, CCDC88C, PAIP2, LTB, ARRB1, AP2A1, RHOF, LYST, SH3BGRL, ROGDI, SPI1, TSC22D3, TRAPPC1, PRKCB, PLAGL2, SH3BP2, EIF3L, CALM3, CDKN1C, RPS19, PYCARD, COX6A1, TXNIP, SLC7A7, CSF1R, RGL4, PDLIM2, PTP4A3, AIF1, PCGF5, BRI3, TRAF3IP3, CD68, AIP, RHOG, CKB, RAB8A, TPM3, TKT, NFKBIZ, CYFIP2, TSPO, MYL6, LYN, RHOC, UNC119, TERF2IP, S100A4, BTK, N4BP2L2, TNFRSF1B, TADA3, HMGN2, TBC1D10C, CCDC57, CHST2, PSMB9, RARA, RPL30, PFN1, IDH3G, MAFB, CFP, ERICH1, RIN3, ATG16L2, CLEC7A, CX3CR1, CD300A, SH3BP1, CD48, HMOX1, PTP4A2, TLE4, SPN, PSMA4, BTG1, ADA, BLVRA, CAPZA1, SHKBP1, ACTB, LY6E, FOXP1, DBNL, MYD88, CAPZB, APOBEC3C, SP110, EIF3H, CYTH4, PABPC1, EIF3F, PSME1, RNH1, RAC2, H1-10, CDKN2D, GBP2, NR1H2, PPP1R12A, TUBA4A, PPCDC, RBCK1, RPL8, HSD17B11, CD300E, GLIPR1, IKZF1, TGFB1, CD300C, HRH2, POU2F2, RPL27A, TESC, FMNL1, SLC31A2, RPS29, SLC25A6, FAM89B, LSM6, COMMD7, CEBPA, KRAS, SLC44A2, PTPRC, ZNF580, NAP1L1, NUDT16, SH2D3C, NAA10, CAPNS1, RPS15A, BATF3, SNRPB, PILRA, AP1S2, MYO1G, PAG1, EIF4A2, UBE2I, SERP1, EEF1A1, FLNA, RPS27, RAB24, GDI2, UTRN, PGLS, RALY, RASAL3, RSL24D1, ARRDC1, SYF2, CEBPB, LIMD2, RPS4X, VAMP2, WDR11, BCL2A1, MARCKSL1, CUX1, EIF2S3, TMEM9B, GPBAR1, CSNK2B, SSR2, DUSP6, S100A6, SECTM1, ARPC4, JUNB, ZRSR2, PTPN6, TCF7L2, CYTIP, HADHA, IER5, CHMP4B, GCH1, TCIRG1, GRK6, S1PR4, VPS28, SIRT7, PSMD4, OAS1, NAAA, MED4, RPL31, BLOC1S1, CASP1, ACAA1, HAGH, EVI2B, CD79B, TNFRSF14, TPPP3, PPM1N, SYTL1, DOK2, RPL11, SH3BGRL3, UQCRB, OTUB1, MBD2, ABI3, CCM2, ARHGAP4, ATG3, NUMB, CCZ1, CDA, CFD, OXA1L, DIAPH1, CD47, COX7A2L, ARAP2, MTMR11, LST1, LILRB1, MTSS1, PLAC8, DEDD2, TMEM154, LYL1, RPL26, HLA-E, MRPS35, SLC43A2, CAPZA2, RPL36A, RPL5, COTL1, MXD3, TUBA1A, CFL1, SSH2, RAP1B, IFITM3, ARPC5, CDH23, ARHGEF1, CASP4, SELPLG, ARHGAP30, RABGAP1L, EMP3, PNISR, MSN, RRAS, MAP2K3, GNG2, VASP, ICAM3, PRELID1, GIMAP2, TSC22D4, RELT, ACTR3, ALDOA, TNFSF10, SIGLEC10, GIMAP7, ERGIC1, GPSM3, FKBP8, CCDC12, OXR1, CNN2, S100A11, PTPN18, CTSS, STK10, ZNF703, DUSP5, LEPROTL1, FCGR3A, PGAM1, SLC2A6, CSK, MS4A7, TMPO, SHISA5, MTHFS, SNAP23, MAPKAPK3, EIF3D, OAZ1, STXBP2, LRRC25, NADK, GAPT, CCNI, TBCB, FLI1, DOCK5, NKTR, KLF3, CAMK1, CNIH4, EIF3K, SNX20, EVL, SOX4, FAM32A, SUPT4H1, NOL7, RPSA, WAS, FYN, TBXAS1, BID, FGD2, RPL10, ANP32B, DOCK8, RPL14, HIGD2A, SF1, RPL10A, SSNA1, ABHD3
Column: elife-102659-supp1.xlsx-Table_S1-Unnamed_24

Genes (168): ITGB5, A2M, TIMP2, HMOX1, HSPA1A, HLA-DRB1, HSPH1, APOE, WWP1, STMN1, SPATS2L, GPR34, UBB, PLD3, CXCL3, CD14, MPEG1, C1QB, JUN, CCL4, SERPINF1, VMO1, RGS10, F13A1, PMP22, LPAR6, NR4A1, HLA-DMA, HERPUD1, PRDM1, SGK1, SLC7A8, PDK4, ANKH, ZFHX3, ARL4C, GPNMB, TTYH3, DAB2, TCF4, FTL, MARCKS, TNFRSF21, LAMP1, CKS2, HSP90AB1, IL2RA, CHMP1B, MERTK, CD74, CLTC, SDC3, TGFBI, CXCL2, CITED2, PLTP, CYFIP1, KCNMA1, NR4A2, ETV5, TNFAIP3, CTSC, PRNP, DNAJB1, CREG1, C2, CTSB, SASH1, MS4A4A, TIPARP, CTSZ, HSPA1B, ADAP2, CREM, SLC40A1, FRMD4B, LY96, DNAJA4, ABCA1, PTMS, SPRED1, MSR1, ME1, IER3, HSPB1, MFSD1, QKI, APOC1, HLA-DMB, GLUL, HLA-DPA1, HLA-DQA1, GPR183, MAF, CXCL12, HLA-DRA, BAIAP2, EGR2, ATP1B1, C1QC, RB1, BTG2, LGMN, HSP90B1, ENPP2, DAPK1, CD83, FCGRT, ZNF331, FCGR2A, CD59, CTSD, NR4A3, CD81, NRP1, NPC2, TMEM37, AP2A2, HLA-DPB1, ZFP36L1, RNASE1, TSPAN4, FGL2, TFRC, CCND1, STAB1, AXL, DNASE1L3, VOPP1, PRXL2A, FOSB, GNPDA1, ICAM1, PSAP, FUCA1, FPR3, AHR, HES1, EGR1, NCF4, CD4, NENF, AKR1B1, IGF1, C1QA, CCL3, GATM, ITM2B, ARL6IP1, SLCO2B1, RGS1, MS4A6A, ARHGAP18, RNASE6, IDH1, LMNA, RGL1, TMEM176B, LACC1, MS4A7, HBEGF, HSP90AA1, ATF3, TMEM176A, MAFB, LIPA, CCL18, AP1B1
Column: elife-102659-supp1.xlsx-Table_S1-Unnamed_25

Genes (65): PRDX1, OTOA, NR1H3, TMEM176B, PSAP, TREM2, LIPA, CD81, A2M, LAMP1, HEXB, CCL18, NPL, FCGRT, CTSA, NPC2, CTSD, SDS, FTL, CD9, TXN, CYP27A1, CTSB, CAPG, NUPR1, IGSF6, C1QA, ANXA2, C1QB, CD63, GSN, DNASE1L3, CALR, FUCA1, FABP3, PLTP, FPR3, FAM20C, PLA2G7, APOE, LGMN, ATP6V1F, VAT1, FABP5, MMP9, GRN, MMP14, ACP5, APOC1, SDC2, RNASE1, ASAH1, C1QC, PLD3, SPP1, PLIN2, LGALS3, CREG1, TMEM176A, CD59, MGST3, CTSZ, GM2A, GPNMB, BCAP31
Column: elife-102659-supp1.xlsx-Table_S1-Unnamed_26

Genes (97): TAP1, HERC5, MNDA, STAT1, CD69, CCR1, IL4I1, RNF213, PML, RIGI, CXCL11, CHMP5, IFIT2, SSB, IFITM3, XAF1, SAMD9, LGALS9, IFIT3, PLEK, IRF7, STAT2, MT2A, BST2, TNFSF13B, NAPA, EIF2AK2, LY6E, SPATS2L, ZC3HAV1, PSMA4, IL1RN, PSMB8, OAS2, IFI6, DYNLT1, GLUL, IFITM1, PNPT1, PLSCR1, IFI16, GCH1, ISG15, SERPING1, VAMP5, ADAR, SAMD9L, SP110, GBP5, IFI44L, EPSTI1, ANKRD22, RBCK1, NEXN, PLAC8, APOL6, IFI35, IDO1, ATF5, CMPK2, IRF1, NUPR1, GBP1, OAS3, APOBEC3A, CCL2, IFI27, ISG20, PARP9, USP18, GMPR, UBE2L6, BAZ1A, OAS1, NMI, IFIT1, RABGAP1L, CCL8, GIMAP4, PSMB9, IFI44, OASL, TNFSF10, SP100, DDX60L, XRN1, TIMP1, PARP14, GBP4, LAP3, PSME2, TRIM22, CXCL10, IFITM2, RSAD2, WARS1, IFIH1
Column: elife-102659-supp1.xlsx-Table_S1-Unnamed_27

Genes (33): CD37, RPL18A, IFITM3, FKBP1A, CD52, LIMD2, TXNIP, IFITM2, TSPO, COTL1, PTP4A2, LST1, CORO1A, AP1S2, CFP, S100A6, PLAC8, FGR, LTA4H, STXBP2, PTPN6, KLF2, SH3BGRL3, S100A4, APOBEC3A, POU2F2, IFI30, SERPINA1, S100A10, RHOC, PRELID1, CD300E, EMP3
Column: elife-102659-supp1.xlsx-Table_S1-Unnamed_28

Genes (90): CXCL1, ATF5, CST7, TNFSF10, CTSB, HLA-C, APOE, PSMB9, APOL3, B2M, CD63, TMEM176B, GBP1, LAP3, TAP1, IL32, HLA-A, SERPING1, C1QB, MT2A, CTSH, DRAM1, PARP14, TMEM176A, PLEK, SLAMF8, HLA-DRB1, TNFAIP2, MMP9, ATOX1, ENPP2, PPA1, IL4I1, SNX10, CCL8, SOD2, MTHFD2, SLAMF7, PLA2G7, HLA-DRA, STAT1, TNFSF13B, IL7R, C1QA, GBP4, HLA-DRB5, HLA-DPA1, HLA-B, HAPLN3, BIRC3, ISG15, HLA-DQA1, PTGDS, LAMP3, WARS1, HLA-DQB1, CXCL9, CD40, HLA-DPB1, CTSZ, CXCL10, ANKRD22, CCL18, ICAM1, PSMB8, NR1H3, CD38, CD74, LGALS2, CCL4, IL18BP, CTSC, CXCL11, NINJ1, GBP5, VAMP5, LILRB4, PRDX1, GBP2, CD274, IRF1, UBE2L6, TXN, LITAF, PSME2, ISG20, DNASE1L3, PLAAT4, IDO1, PLEKHO1
Column: elife-102659-supp1.xlsx-Table_S1-Unnamed_29

Genes (38): JUNB, CXCR4, HLA-DRA, HLA-DPB1, C1QA, IL1B, CD83, HLA-DMA, HLA-DPA1, HSPA1A, PRDM1, NR4A2, HLA-DMB, ATF3, CD74, HERPUD1, HLA-DQA1, DNAJB1, LMNA, NR4A3, CHMP1B, CLEC10A, HLA-DQB1, HSPA8, ZNF331, HSP90AA1, HSP90AB1, CST3, GPR183, DUSP2, HLA-DRB5, SGK1, RGS1, C1QB, HES1, C1QC, HLA-DRB1, CPVL
Column: elife-102659-supp1.xlsx-Table_S1-Unnamed_30

Genes (234): S100A6, CKAP4, HSD17B11, CCND3, RPL38, UBA52, DUSP1, MTMR11, LYZ, RPS14, CNPY3, ERICH1, TMEM71, RPS15A, TMEM107, RPL21, CCR2, RPL18A, ACAP2, CDKN2D, CYP1B1, RPS11, ANXA1, VMP1, FKBP1A, COMMD6, CCDC69, RPL35A, RPL13, TNFSF13B, GCA, POU2F2, NCF1, LYST, MGST1, PGLS, LENG8, ADD3, LGALS2, H3-3B, ITGAM, AP1S2, EEF1D, MYO1F, FBXL5, RPS3A, MYH9, VNN2, HMGB2, RPL26, GMFG, EVI2B, KCNE3, TSPO, PGD, RASSF2, CYBB, METTL9, RPL34, TSC22D3, MCL1, CD55, UBE2R2, VAMP2, EVI2A, KLF6, CCNY, S100A10, CDC42SE1, CSTA, TMEM170B, APLP2, ARHGEF40, CD300E, IER2, CCNL1, MDM4, AHNAK, UQCRB, CDC42EP3, CD302, TRMT1, FXYD5, SLC25A37, CREB5, GPSM3, JUND, PFDN5, MNDA, DAZAP2, DUSP6, NUMB, RPL7, CD44, FPR1, DMXL2, SULF2, RCSD1, CEBPB, S100A4, CD37, CRTAP, PRKCB, LST1, NRGN, TKT, RBP7, TREM1, LIMD2, DPYD, AGTRAP, SSH2, EIF4E3, EIF3E, TMEM167A, RPLP2, ASGR1, TLR2, H1-10, RPL39, CAPN2, PLBD1, NUP214, SULT1A1, RPS28, SH3KBP1, LTA4H, PABPC1, LGALS1, CLEC4A, RPS24, COX7A2L, RPL36A, VCL, NDUFB1, LSM6, RPL32, QPCT, SET, SH3BGRL3, CARS2, CD93, OSCAR, RPL36, S100A9, SELL, S100A12, TLE4, ZBED11, TXNIP, NFE2, TUBA4A, CDC42, LTB4R, PTPRC, RGS18, ENTPD1, MYO1G, RPS15, NRG1, S100A8, TUBA1A, FLNA, RGS2, IL17RA, YPEL3, FOS, WDR74, IQGAP1, CEBPD, VIM, EMP3, CTSS, RPLP1, CFP, RHOB, SCAND1, EIF2S3, BST1, HEBP2, TRAF3IP3, STXBP2, ASGR2, SORL1, FGR, ZEB2, KLF2, EFHD2, RPL37, SERPINB1, SLC11A1, HIPK3, CSF3R, TMEM91, AGTPBP1, GLIPR2, CORO1A, PSTPIP1, CLEC7A, EMB, PLAC8, PLP2, POLE4, MBOAT7, RPL28, EIF3H, HCST, RTN3, MBNL1, SERPINA1, SLC2A3, RPL12, RPL29, MEGF9, IRAK3, LRRK2, ZNF467, CRISPLD2, LRRFIP1, ACTB, LCP1, VCAN, CD52, RASGRP2, FMNL1, CDA, LILRB2, ZFP36L2, EIF3M, USP3, MSN, RXRA, CD36, APOBR
Column: elife-102659-supp1.xlsx-Table_S1-Unnamed_31

Genes (112): CXCR4, RPS15A, SH2D2A, RAC2, IFITM1, GZMA, RUNX3, TSC22D3, SLC38A1, RPS3, RNF19A, IKZF3, ACAP1, LAG3, BTG1, CD3G, TNFRSF18, CD6, FGFBP2, ARL4C, GZMB, FKBP11, CD69, PRKCH, CST7, IL7R, CD247, CTSW, CCL4, ITM2A, STK17A, ZFP36L2, IL2RG, TUBA4A, SLFN5, RORA, GNG2, GNLY, CHST12, LBH, PRF1, CMC1, CNOT6L, PIK3IP1, IL2RB, GZMM, PPP2R5C, EVL, SYNE2, PCSK7, CORO1A, BATF, CYTIP, STK4, SYTL3, PYHIN1, BIRC3, LCK, CD52, SPOCK2, PIM2, CXCL13, LAT, PTPN7, KLRB1, FYN, CD7, ICOS, XCL1, AKNA, CD27, ISG20, CD96, RPS27, GIMAP7, GPR171, SH2D1A, IL32, KLRG1, NKG7, PRDM1, STAT4, PNISR, CCND2, CLEC2D, KLRD1, CD2, PDCD4, CD8A, GZMH, RNF125, ETS1, CD3D, DUSP4, TNFRSF4, HOPX, DUSP2, SIT1, CD8B, PLAAT4, RASGRP1, TIGIT, RHOH, CLIC3, OCIAD2, CD3E, BCL11B, LTB, ZAP70, KLRF1, CCL5, ODF2L
Column: elife-102659-supp1.xlsx-Table_S1-Unnamed_32

Genes (204): CENPE, MCM6, ICMT, CCNA2, TPX2, KIF20B, NCAPG, PA2G4, SLBP, TUBA1B, PLK1, ORC6, TUBB, SMC2, HMMR, CBX5, H2AX, CKLF, TPRKB, RRM1, CDKN2C, LIG1, CTSD, GGCT, SVIP, KPNA2, SNRPF, NDC80, NPM1, DYNC2I2, DHFR, FAM111B, CDC20, H4C3, SNRPD1, MYBL2, SMC3, FOXM1, RHEB, PTMA, BUB3, SHCBP1, ANAPC11, PCNA, FEN1, ANP32E, CCNB2, NME4, HSP90AA1, SLC25A5, DLGAP5, SNRPB, KIFC1, TUBB4B, MKI67, HSPE1, LDHB, TMEM109, DNMT1, CHCHD2, MRPL17, EZH2, CKAP2, CTSB, HMGB2, CLSPN, MGST3, HELLS, LMNB1, UQCRQ, NENF, RRM2, RAD21, CCNB1, TK1, HLA-DRB5, NUSAP1, SIVA1, TCF19, NUCKS1, TMPO, ASF1B, UBE2C, MCM5, IDH2, BIRC5, GINS2, DEK, DDX39A, PARP1, CKS2, VDAC3, UBE2T, SPC25, ZDHHC12, SAE1, PSME2, CEP55, NCAPH, CDK1, RNASEH2A, CENPF, TMEM14C, RPA3, KIF23, PAICS, CDKN3, AURKB, HNRNPAB, RANBP1, BRCA2, BRCA1, CENPK, ANLN, PTMS, PKMYT1, TROAP, NASP, MZT2B, USP1, ENO1, TUBA1C, HMGB3, CDCA3, CDCA5, GALM, DNASE1L3, RBBP7, ATAD2, YWHAH, SMC1A, PTTG1, KIF11, NOP56, KPNB1, CENPM, SSRP1, LSM5, HINT1, CKAP5, SNRNP25, LSM2, GMNN, ASPM, SMC4, SPP1, ALOX5AP, KIF22, RAD51AP1, CDT1, SKA2, NME1, CARHSP1, COX8A, H2AZ1, RAN, GAPDH, ANP32B, LSM4, MCM4, RPL39L, PRC1, H2AZ2, C1QC, MCM7, UBB, MCM2, UBE2S, FAM111A, STMN1, ARL6IP1, RGS1, NUDT1, TYMS, DUT, PHF19, AURKA, SNRPG, CDK4, ZWINT, CENPN, TMEM106C, PPIA, CCDC34, NUF2, GGH, HMGN2, C1QB, RACGAP1, DNAJC9, CACYBP, CENPW, CDCA8, COMMD4, TOP2A, MRPL51, TACC3, MELK, C1QA, HMGB1, MAD2L1, MZT2A, MCM3, DTYMK
Column: elife-102659-supp1.xlsx-Table_S1-Unnamed_33

Genes (23): MT1G, GPNMB, SLC40A1, YWHAH, LGALS3, APOC1, FUCA1, MT1F, CTSD, MT1M, MT2A, LGMN, GLUL, MT1X, CTSB, SDS, IL6, FTL, ABCA1, PSAP, CXCL1, MT1E, HMOX1
Column: elife-102659-supp1.xlsx-Table_S1-Unnamed_34

Genes (57): G0S2, LDLR, TRA2B, DNTTIP2, PPIF, DNAJA1, HSPA1A, HSPB1, DNAJB1, SLC20A1, ZC3H12A, TNFSF14, SOD2, IFI30, TIMP1, PPP1R15A, STXBP2, DDIT3, GADD45B, BAG3, NUDC, EREG, TSPYL2, DNAJA4, SLC2A3, INHBA, CRYAB, JUND, MARCKSL1, CD44, IL1B, ZFAND2A, UBB, BCL2A1, HSPD1, CLK1, RPL39, HSPA1B, HSP90AA1, IER5, HSPH1, KLF2, NR4A1, AHSA1, HSPE1, HSPA8, HSPA6, HSP90AB1, APOBEC3A, FKBP4, CACYBP, IL1RN, CHORDC1, RGS2, JUN, DNAJB4, SERPINH1
Column: elife-102659-supp1.xlsx-Table_S1-Unnamed_35

Genes (96): ID1, OCIAD2, ATP1B1, KRT18, CNN3, IFITM1, RGS5, MDK, CLU, KRT8, CLDN5, DCN, PRSS23, AGR2, S100A16, SPARC, ACTA2, CCND1, AKAP12, TPM2, SOX4, EMP2, EGR1, PMEPA1, HSPB1, CTTN, MGP, CRYAB, MGST1, EPS8, PPIC, CRABP2, EMP1, TSC22D1, TFPI, MT1M, AEBP1, PDLIM1, COL1A2, VCL, SPARCL1, MAP1B, SPTBN1, LMNA, IGFBP4, S100A13, CTSK, BGN, EPAS1, ID3, CYB5A, TINAGL1, RARRES2, C1S, CCN2, DSP, TM4SF1, COL1A1, FILIP1L, HOPX, GPX3, MMP9, TAGLN, PPP1R14A, CAV1, PCOLCE, CRIP2, CXCL14, TCF4, LCN2, NFIB, COL6A3, PERP, GNG11, DLC1, MYL9, CCN1, CD59, IFI27, IGFBP7, C1R, COL4A2, MT1E, F2R, IGFBP6, TPM1, LMO7, NNMT, DSTN, CALD1, SLPI, TIMP3, DAAM1, TNFRSF12A, A2M, COL3A1
Column: elife-102659-supp1.xlsx-Table_S1-Unnamed_36

Genes (117): RPL11, RPL32, IL1B, RPS3A, SGK1, RPL18A, PPP1R15A, INSIG1, RPS6, RPL5, RPL23A, CST3, CD1E, CD1C, PPA1, RPS21, LMNA, PTPRE, RPL27A, SLC38A1, DUSP2, RPL7A, RPS18, RPL4, RPL22, HLA-DPA1, RPS27A, HLA-DPB1, PKIB, HLA-DQB1, CKS2, RPS3, RPL27, ARL4C, RPS5, EEF1A1, DUSP5, CD69, RPL37A, RPS15A, JUNB, RPL24, G0S2, IL1R2, RPS20, RPL10A, RPS4X, RUNX3, GSN, HLA-DQB2, RPL3, LGALS2, RPL6, RPS2, RPS8, CD83, EIF3L, PHLDA2, RPL9, ARL5B, HSPA8, RPL31, HLA-DQA1, EEF1B2, LITAF, HLA-DRB5, FCGR2B, LTB, RPS7, HERPUD1, RPLP0, RPL18, MYADM, HLA-DRA, HLA-DMA, RPL8, RPS19, RPS11, RPS26, RPS16, RGS1, RPS14, CST7, RPL13A, RPL29, RPL19, CREM, REL, BASP1, NAP1L1, NR4A2, HLA-DQA2, CD74, GPR183, RPL15, HSP90AA1, NR4A3, HSPE1, CCND2, EEF2, SPINT2, CLEC10A, GZMB, FCER1A, RPS23, PLD4, NPM1, PPP1R14A, AREG, PAK1, NDRG2, CXCR4, RPL30, HLA-DRB1, CPVL, RPS13, PMAIP1
Column: elife-102659-supp1.xlsx-Table_S1-Unnamed_37

Genes (110): EREG, NLRP3, TNFAIP3, G0S2, TRAF1, NRG1, F3, LCP2, NAMPT, GLIPR2, IER3, MMP19, PLSCR1, VCAN, ELL2, FOSL2, TNF, AQP9, SPHK1, SPP1, IL7R, THBD, DUSP2, SH3BGRL3, ADM, PLAUR, H3-3B, MXD1, CDKN1A, CCL20, THBS1, ICAM1, ZC3H12A, IL23A, ATP2B1, CREM, SOCS3, CCL3, DSE, NFKBIA, PHLDA1, SLC7A5, INHBA, SLC25A37, CD44, MCL1, OLR1, CXCL3, RNF144B, CXCL2, IL1B, RNF19B, TREM1, PNP, APOBEC3A, MAP2K3, B4GALT1, SLC16A10, PLEK, EMP1, VEGFA, KYNU, SOD2, PTX3, UPP1, BCL2A1, SRGN, MARCKSL1, IVNS1ABP, CCL2, BIRC3, CEBPB, LIMS1, LITAF, ATP1B3, PPP1R15A, WTAP, PFKFB3, IL1A, TNIP3, PNRC1, OSM, PDE4B, EHD1, NFKB1, FNDC3B, TNIP1, CXCL5, FTH1, TIMP1, TNFAIP8, PTGS2, KDM6B, SAT1, SDC2, BTG1, PPIF, IL1RN, SERPINB9, ANPEP, SLC2A3, CD300E, ATP13A3, HIF1A, GK, TNFAIP6, CTNNB1, CFLAR, CCL4, ACSL1
Column: elife-102659-supp1.xlsx-Table_S1-Unnamed_38

Genes (52): C2, HLA-DQB2, TREM2, HLA-DRB1, RNASE1, MS4A4A, PTGDS, HLA-DPB1, PRDX1, NUPR1, AKR1B1, C1QB, CTSD, SERPINF1, CD74, DNASE1L3, GPNMB, LGALS3, NPC2, CCL18, C1QA, MS4A6A, FCGRT, HLA-DMA, IGSF6, HLA-DQB1, HLA-DRA, HLA-DRB5, VSIG4, CD59, CTSC, HLA-DQA2, C1QC, GRN, PLD3, SERPING1, FABP3, HLA-DPA1, LGMN, CD9, APOC1, ACP5, APOE, LGALS3BP, ITM2B, HEXA, HLA-DMB, LIPA, TMEM176B, FUCA1, HLA-DQA1, CD63
Column: elife-102659-supp1.xlsx-Table_S1-Unnamed_39

Genes (110): RGS10, CCL18, PPDPF, COX6C, ARPC1B, CAPZB, NPL, DAB2, ST13, CYB5A, GPX4, FN1, CAPZA2, RPS2, RPS5, OST4, MYL12A, SDCBP, HBA2, UCP2, AKR1A1, HSPB1, CAPG, COX5B, EIF2S2, UBB, CD81, CLTA, C1QC, IFI27, VAMP8, UFC1, SRP14, SLC25A5, AIF1, TPI1, PTMS, PSMA7, CTSC, STMN1, NDUFA1, ADI1, TUBB, RHOA, MGST3, YWHAH, ATP6V1F, RPS28, COX5A, PARK7, COX7C, AP2S1, ATOX1, HINT1, FTL, HBB, PEBP1, C1QA, RPL36AL, NDUFB2, LIPA, TXN, C1QB, ANXA5, SDHB, SMS, UQCRQ, COXFA4, SKP1, HSPA8, PSME2, IDH1, COX8A, FUCA1, CALM2, LDHB, GATM, SLC40A1, DYNLL1, AKR1B1, FABP5, ENO1, GSN, LGALS3, MDH1, RPS18, PCBD1, POMP, CHCHD10, GLUL, MSR1, NCF4, ARPC5, NPC2, PFN1, IDH2, TMSB4X, GABARAP, HNMT, RPL15, NUPR1, UQCR10, ECH1, PSMA4, ARHGDIB, TCEAL8, VSIG4, PSMB1, NPM1, UQCRH
Column: elife-102659-supp1.xlsx-Table_S1-Unnamed_40

Genes (757): TMEM97, BLOC1S2, CYRIA, MAEA, CRHBP, NF1, RGL1, NFE2L3, A2M, PHF1, SRGAP2B, NLN, IER5, UBE3A, LPAR6, FBLN5, IDH1, KCNMB4, CRYBB1, SGPP2, NFATC2, ATG4C, TOP1, TSLIG3A, PTGER2, PRDM1, ADAP2, DENND11, CYB561, OLFML2B, CRIM1, CAPZB, ZNF331, SQLE, SECISBP2L, TCF4, CCL2, CREBL2, PPP1R21, SH3RF1, ZMYM2, H1-0, ARHGAP25, IFIH1, IFT122, IL10RA, CEMIP2, SHMT1, TM2D2, BASP1, ADIPOR1, RB1, ULK2, B3GNT7, GLMP, STARD3, PEDS1, DOCK10, SRGAP3, PIKFYVE, MAF, NEU3, ATRN, LDLR, HLA-DOA, CCL18, TESK2, ADGRE1, GAL3ST4, PDCD1LG2, TPK1, GALM, DUSP16, NHLRC3, GALC, AIF1, NISCH, GZF1, RNF145, XPO7, CCDC170, ABCC5, H2BC21, SIGLEC14, GATD3, TNFRSF11A, OS9, ATP11A, ABCD4, DMXL2, GPR34, C5AR1, GAPT, EBI3, SIN3B, IL18BP, KIF20B, GGA2, KDM7A, PIGC, HLA-E, PLAU, IVNS1ABP, P2RY6, MGLL, HCLS1, DHRS3, EXT1, IFIT1, ZSCAN26, TLE4, ZC3H12D, WDFY1, ANKRD52, GIMAP6, TGFBI, RAB35, CYTH4, TRIB1, PHTF2, MYO1E, RNF135, OTUD1, CELSR1, TMEM150B, REEP4, PIK3R6, SNX9, PLEKHA7, F13A1, THBS1, FAM20A, IKBKB, CCL4, SPRED1, INTS6L, RNF13, CD300A, SPP1, ADI1, CADM1, CD36, ELL2, IL10, COBLL1, APH1A, CALM3, CCL8, WASHC4, MMP19, NUMA1, ALDH1A1, RUNX3, ETV5, CXCL1, SELENOP, RCN3, PPM1M, IQGAP2, ADRB2, PIK3R5, DHCR7, PALS1, CBLB, SORBS3, REPS2, RNASET2, STRN4, GCNT1, OSTF1, DCAF7, TUBA1A, RESF1, FAM3C, PSMC4, STAT4, CYBB, DHX58, TMIGD3, SNX18, PRR5L, RNASE6, SFXN1, CYB5B, FCGR3A, NFE2L1, TRIM14, H2AJ, HINT3, GPBAR1, DMD, ARHGAP35, ACTG1, SSBP2, TBC1D13, ACP2, CLEC10A, SELL, PYGL, ARHGAP17, GPR183, TTYH3, C3AR1, FABP4, SLC31A1, MXD1, GIMAP4, VAMP5, ISCU, FRMD4A, TNFAIP8, PEAK1, STX12, MERTK, TRIM22, MMP25, SLC25A24, MFSD1, ARL6IP1, DGKA, STARD10, STAT2, TP53INP2, ITGB5, TRIM58, TIMP3, IL18, AP2A2, DOK2, LAP3, FAM91A1, CAVIN1, QPCT, KITLG, PTPRJ, LAPTM4A, ATP6V0D2, ADORA3, SGPL1, TRAF1, WBP1L, RBMS1, WDR11, NCKAP1L, CTSC, CORO1B, ARHGDIB, CXCL10, SRSF7, ADAM9, MAN1C1, PARP9, TMEM37, SIGLEC1, SEC23B, ANTXR1, RERE, C1QB, NPL, EDEM3, HPS5, HTR7, SASH1, MTCH1, KCTD5, FAS, SESN1, SMG6, MGAT5, PELI1, ALDH16A1, RAB7B, PPM1K, SH2B3, HGSNAT, RAB9A, RHOB, MPP1, SDF2, GNPDA1, MTSS1, WAS, GIMAP1, GFRA2, SNX2, H1-10, AKR1A1, LDLRAD4, PLEK, B3GNT2, RAB5C, CDKN1B, CREG1, SUSD1, ABLIM3, ZFYVE26, TRIP6, LMO2, NBL1, DEF6, BLVRB, CTNNA1, ATG7, LACC1, ARID4A, KIF16B, C6orf62, CXCL12, CD163, C1QC, CD28, SMURF2, MAFB, CD200R1, ZNF358, SLC2A8, CALR, FBN2, FRMD4B, ZNF516, SERINC1, C1orf21, ADCY1, LCP1, TMEM140, BTN3A3, IL2RA, ZNF704, DNAJC5, RRM2, OTUD4, MRO, SMAP2, INSIG1, POR, ZNF746, PRNP, QKI, TGM2, SLC16A7, BLNK, LMNB1, HK1, FBXL19, ACE, PTMS, ATP13A2, MMD, TBC1D9B, ATP2B1, CNRIP1, MEF2C, CNP, AKAP10, LPCAT1, ENPP4, ARNT, WDFY3, CACNA2D3, VAV3, UBAC1, NPC2, PPM1L, SYNJ1, ZHX2, AQP9, SYNGR2, TCEAL3, ENG, SAT1, EPS15, SDC3, ADA, CEBPD, ATOX1, CLTA, C2, TCF12, DDAH2, TENT2, SIPA1L1, FBLIM1, AP1B1, PTGFRN, FLI1, TMEM268, EPB41L3, TBC1D4, SCCPDH, TNIK, CXCL11, SLC46A1, TOR1B, ITPR2, DEPTOR, RNASE1, WNT5A, SLC40A1, TNFSF8, PLSCR1, PTGIR, SAMD8, LTBP2, TPD52L2, DMXL1, MBD4, GAS6, DNAJB11, GDPD1, GYPC, BBS5, GOLIM4, HMOX1, RPS6KA2, SLC45A4, HESX1, SNX6, ITGA9, CCP110, ARMC9, ZKSCAN4, FUCA1, DHRSX, ARHGAP18, SLCO2B1, CD209, SGMS1, TMEM266, PRDM4, ARHGAP6, ATP6V1C1, STX7, AMPD3, IQCE, OGDH, ENC1, RHOBTB1, HOMER3, MBNL2, ATP8B4, SH3PXD2A, MS4A7, KLHL13, NEURL3, SAMSN1, OAS1, SIPA1L2, BHLHE41, RHOQ, FABP5, LMTK1, TPRA1, GRAMD4, GIMAP8, CYFIP1, TMEM119, PPP2CB, TADA3, ANO6, ETNK1, MPEG1, RTCB, HAVCR2, GOLT1B, WIPF1, APMAP, H2AC6, MS4A4A, CXCL9, SETX, RNF114, PDGFC, STAB1, TAGAP, RHPN1, HECTD2, EPAS1, TSC22D3, ZZEF1, SLC18B1, CSF1R, CYTH2, SPTLC3, KIF5B, ZNF395, RUBCN, FZD1, SH3GL1, TPRG1L, CD38, HELZ, ST8SIA4, ANKRD12, LPIN2, TCN2, LGMN, ABHD3, GDE1, PRUNE2, MFSD12, CD84, HSP90B1, MSR1, SMOX, IL13RA1, FZD5, SNX8, ETS2, EPDR1, MCOLN1, CIITA, SCARB2, BLVRA, PTPRA, ARHGAP27, PAX8, CTSL, ARRB2, MYO5A, RBP1, TLR4, TRPM2, RHOU, SLC35F6, CCL13, KLF7, IGF1, RAB3IL1, RIC1, CD59, SLC38A6, ZDHHC2, VAMP4, TMEM106A, GAS7, ABTB1, AHR, DIP2A, FAM168A, CALHM6, RNF19B, CXCL2, LRRC4, TFE3, ENTR1, LXN, LILRB5, IRF2BPL, FGD2, ULK1, VNN2, CNDP2, MRC1, MKNK1, SH3KBP1, SFMBT2, MS4A6A, C5AR2, RAP2A, PFKFB3, GIMAP7, DCPH1, TRIM47, SLC9A9, PLEKHM2, NCOA4, RAB42, RFFL, PITHD1, ARHGAP26, HS3ST1, NMI, GPR160, ARHGEF12, P2RX4, SEMA4A, UTRN, RBM47, C1QA, EPHB2, UCP2, TXLNB, RUFY4, EEPD1, HSPB1, SNN, EIF2AK2, ABHD12, ALDH9A1, ANXA4, ACSL1, ANKS1A, SSB, HSD17B14, HTR2B, NLRP3, DNASE2, HRH1, HLA-DQA1, SMIM3, STAU1, SNX1, ZNF687, GTF2F1, HNMT, SAMD4A, ALK, SLC37A4, C12orf76, MRC2, AIFM1, MAP7, GAL, LAG3, MACF1, CRLF3, SLC38A7, PDIA4, TRAPPC14, CREM, GPR35, SCAMP5, KLF3, SRGAP2, SLC4A7, TMT1A, SERPINB2, SLC49A4, CHST13, INPPL1, MYO7A, ATP8A1, CAPN1, FCGRT, EIF4G3, MGAT4A, FPR3, TOMM20, CMKLR1, CDKN1C, CD47, POLR2A, GPR84, OAZ2, GATM, CYP1B1, DRAM2, LYPLA2, GSDMA, IRF8, DYSF, CD163L1, BTN2A2, RTL5, DAB2, IFNGR2, NMRK1, SNX24, TMEM123, DHRS9, APPL2, TMEM65, AKAP11, ELMO1, SLC36A1, EHD4, SLC7A8, PRLR, VIPAS39, PTCH2, TSPYL4, CLIC2, GSDMD, PI4KB, TMEM86A, IL7R, NDFIP1, ADPGK, GLUL, CAPZA2, IDH2, TNRC18, SNX11, WWP1, PKD2L1, GJB2, ACSL4, SYPL1, SPATS2L, IGFBP4, S1PR1, LAIR1, CLTC, ZFYVE28, CNOT1, CBX1, NCF4, DOCK4, SGTB, TDRKH, RAB32, PBRM1, CREBRF, SAMD9, CCL7, ANXA1, MSC, ITM2B, DYRK2, ANKH, ZSWIM6, KIFAP3, RAD51AP1, IL21R, FNBP1, LGI2, ITGAV, TIFAB, ZFP36L1, OASL, FAM13A, MILR1, NINJ1, ZNF496, TNS3, SLC11A2, UNC93B1, TPD52, PNKD, MYO18A, CXCL3, CCDC152, CARD6, SBDS, CXCL8, DISP1, CCL5, SLC22A23, ABL1, ZBED1, GPR155, CCDC200, AP2M1, CTSZ, PRKCA, DAPK1, KIAA0319L, GPR107, MARCKS, WDFY2, SYNE1, BST2, PPP6R3, LPAR5, ITSN1, MBNL1, PTPN11
Column: elife-102659-supp1.xlsx-Table_S1-Unnamed_41

Genes (492): CLEC5A, SGK1, MXI1, BZW2, KIAA0513, ITGAX, P2RX7, ANXA6, PHB1, CPM, NLRP12, ACP5, ACTN1, VASP, ENO1, VSIR, CMTM3, EARS2, P2RY8, SLC17A9, PMP22, MPP7, CTTNBP2, ATP5MC3, SLC22A4, TP53INP1, IGSF8, TSN, AP5B1, LRP8, F11R, HIPK2, PDK4, CS, MYC, S100A4, SPARC, FPR1, PRPS2, HACD4, CMTM6, GLIPR1, MAPKAPK3, CASP7, CNIH3, XXYLT1, LRRK2, ATP6V1A, ZNF697, JARID2, IMPA2, CPPED1, C11orf21, FAR2, INAFM2, SLC27A1, SETD7, HLA-DMB, ZDHHC20, RAB27A, CYCS, ACO1, ID3, CLUH, CES1, ROCK1, OLR1, CCDC57, AGPAT5, PRKCH, CD44, MFN2, TXN, LGALS2, CD22, NCF2, MTMR6, TNFAIP2, FGL2, ETF1, NLRC5, TNNI2, BHLHE40, ASGR1, CD72, CD164, ANKRD13A, FOLR2, SLK, LOC102724594, SLC7A1, COX10, GPX3, STEAP3, SLC16A1, POLR3D, PDE3B, GCLC, TTPAL, G6PC3, CLEC4D, PLXNA1, IL27RA, PCYOX1L, MRAS, CCL22, RIMOC1, SIRPB2, ARFIP1, NHSL2, GTF3A, FCGBP, FCGR2B, SUSD6, SIGLEC15, GEMIN4, SOX4, ITGA4, CARNMT1, LRRC8B, GSN, LST1, MGST1, LRRC8D, M6PR, SGK3, AGTRAP, HSPA8, OXSR1, DTL, MYBL2, NAA15, TXNRD1, STAT6, HMBS, TBC1D2, SLC27A3, CDV3, ITGA6, ATP1B1, FTSJ1, PICALM, HSPD1, G6PD, LFNG, JUN, FKBP1A, SLC16A6, GLRX, PAICS, CXXC5, PADI2, CD1C, CCN3, TTC19, CD1D, TXLNA, BNIP3L, RPL10A, SERPINA1, ADAMTSL4, PKM, PDLIM7, MACROH2A2, KIAA1191, PAK2, SH3BGRL3, RPL4, CA2, ITGAL, SH3RF3, ALDH3A2, LILRA2, FLRT2, ABCC3, COTL1, GK, TXNIP, KCTD12, PTPN13, COL8A2, TREM1, PRKCB, POLR1A, NRGN, SUCLG2, SPOPL, VCL, ITGA3, SLC20A1, FDX1, TSPAN14, SREBF1, CDA, MOB1A, LILRA1, ARL4C, SMARCD3, COLEC12, TSEN34, IPO5, FOSL2, ERLIN1, SELENON, STARD7, SLC7A11, DKC1, CTPS1, KLF10, HAGHL, NDRG1, TBC1D2B, STAM2, SLC29A1, LYZ, DIAPH1, DDX21, APEX1, ADO, RSL1D1, KCNN4, SLC25A29, SLAMF7, CCND3, PRXL2B, CEBPB, MYLIP, SNRPB2, SCIMP, JPT2, ARRDC4, SDC1, IL17RA, PRKDC, BTG1, TM4SF19, URB1, MCCC2, ZNF268, MTF1, SLC26A11, UBXN11, KCNMA1, IPO7, LSM4, TKT, ZNF106, MGAT1, GRINA, LAMC1, CAMKK2, NAA50, PTK2B, CLEC12A, SULF2, GFM1, ADISSP, NARS1, TAF13, LILRB3, SLC29A3, CRABP2, MNDA, NBEAL2, TLR8, TFRC, PLIN3, CD55, ZNF844, FMNL1, VCAN, GLIPR2, CAD, TMPO, GFOD1, TFEB, IQSEC1, TMEM192, MKI67, RABL3, UBXN8, SERBP1, NAP1L1, DOK3, TMEM131L, LTB4R, FBP1, TSPO, SEH1L, COPZ1, ZNF366, SLC38A12, ARL8B, PTPN12, FAM117B, SLC9A1, VASH1, CCND1, ITPR1, PFAS, RNF141, GLTP, ITGB2, GLRX5, MBD2, SLC1A5, KYNU, AKR1C3, SLC16A3, CREB5, VWA8, NES, SNAI3, TNC, SGMS2, KLF4, STRN, HDHD5, ALOX15B, VMP1, LEPROT, CYC1, SLC25A37, TANC2, DRAM1, FLNA, RAI14, ERGIC1, AGO1, SERINC5, PIGW, HSPH1, MAP3K20, GEMIN5, PMAIP1, F3, TRPV4, ABHD5, SDCBP, KCNMB1, DNAJC5B, RRP12, HDAC9, PUS7, NUP210, MATK, SLC25A5, PSKH1, CCRL2, IL1R1, LSP1, SAR1B, HSPG2, IRAK3, ANAPC1, PTPN22, ALOX5AP, ZFYVE16, LYST, ZFAND3, P2RY13, RAF1, NCF1, SDC4, APOC1, GPAT3, KTN1, MYO1F, TSPAN32, SPN, SMCO4, APOE, PAG1, PPT1, FCN1, PPARGC1B, PPIF, TNFSF14, SH3PXD2B, FGR, CTSH, SLC47A1, BST1, TMEM121B, ATIC, LITAF, CTNNB1, NUMB, SKI, JAML, IARS2, PLPP3, BRWD3, LDHA, CYP27A1, FCGR2C, MAP3K3, S100A8, LMTK2, OSTM1, PGD, MED21, OLFML3, RAC2, NDUFB3, LIMD2, MAP3K11, UBE2E3, ZCCHC24, PID1, UBE2D1, YWHAH, TTLL12, CLMN, CSF3R, ABCG1, UPP1, RPS27L, SULT1A1, HVCN1, PRAM1, DCSTAMP, NMT2, SRM, SEL1L3, MMP2, FLVCR2, ATF3, TEX2, ABHD2, TTLL4, CCNG1, LRPPRC, DENND3, PLBD1, SCO1, NCLN, EGR2, KCNAB1, ADGRE5, UBE2D4, HTRA4, AGO4, CLEC4E, PIEZO1, OAF, SCAMP2, PGAM1, NEK6, STK17B, PIM1, NFAM1, CD300LF, SRC, BZW1, UBTD2, GSAP, IGSF6, PTPRE, FARSB, VARS1, ATP6V1B2, ALG3, ST6GAL1, ALDH2, CD58, LGALS3, HK2, RASAL2, LTA4H, LRCH1, HPSE, PA2G4, FYCO1, ST3GAL4, CSF1, GLT1D1, VGLL4, RAVER1, LRFN4, SIGLEC7, RXRA, S100A6, SLC5A3, PLAUR, MYD88, RTN1, ABCE1, WARS1, MID1IP1, RTN4R, PDE7A
Column: elife-102659-supp1.xlsx-Table_S1-Unnamed_42

Genes (74): WIPF1, GAS6, ZFP36L1, MS4A6A, EEPD1, CNDP2, SH3GL1, ATRN, IL10RA, NPL, PPM1L, ZSWIM6, CAPZB, CSF1R, RNF135, IFNGR2, SLC45A4, OLFML2B, MMD, GFRA2, IL10, MAEA, SLC16A7, MAF, ITPR2, STAB1, ZC3H12D, ADRB2, PDCD1LG2, CCL2, MGAT5, CYRIA, SLC4A7, LTBP2, CARD6, IGF1, ITGB5, HECTD2, TCF12, ULK2, AMPD3, CMKLR1, ABTB1, RCN3, AIF1, TTYH3, TMT1A, CTSL, RHOQ, LAIR1, C5AR2, SRSF7, RGL1, NLN, AP2A2, DEF6, SLC7A8, IRF8, TRIB1, ARMC9, HLA-E, DEPTOR, SPTLC3, LGMN, SLC9A9, PRDM1, ADGRE1, TIFAB, SDC3, RAB42, CD163, SCARB2, TLR4, MARCKS
Column: elife-102659-supp1.xlsx-Table_S1-Unnamed_43

Genes (242): IFNGR2, PLEKHB1, THNSL2, PPIF, SLC1A3, HLA-E, ZSWIM6, SLC16A7, NUF2, ATP5PO, RHEBL1, AIF1, STON2, EFHD2, CYRIA, DICER1, CDKN2AIP, CTLA4, SLC4A7, MFSD2A, WIPF1, NARS2, IRX6, ULK2, LAYN, NUBP1, RNF175, FGD4, ANGEL1, SORBS2, ICAM2, NCAPH, AFF1, AOAH, HECTD2, CRYGA, OAT, HCAR3, RAB10, PMFBP1, LTBP2, CC2D1B, SMCO4, TSPYL5, BID, XIRP1, ABTB1, MGAT5, RALB, SLC7A8, ZNF689, UBE2R2, ITGB5, DGUOK, LILRA6, TEX22, CSK, BCAT1, CHD1, CPEB3, GFRA2, PLA2G4A, KCNMA1, DOK1, SH3PXD2B, SULT1A1, FAH, TMT1A, TBC1D1, TTYH3, CLPB, CARD6, TRIB1, SPIC, AHNAK, PDCD6IP, NPAS1, MARK2, UBASH3B, CMKLR1, MMD, RHO, FTL, H3-3A, AP2A2, ZC3H12C, MARCKS, LAT2, RAB20, TBC1D14, AOX1, SMIM20, ADRB2, GAS6, NLRP1, AZIN2, APBB1IP, HMGCR, SLC9A9, SIT1, ZFP36L1, OR2AT4, IGF1, SCARB1, TET3, DCN, NABP1, YPEL2, RAB42, RESP18, TMEM87B, RHOQ, EYA2, ARMC9, IL10, TSEN15, FCGBP, GPSM3, TLR4, CNDP2, RAPGEF1, IRF8, TBXAS1, NDUFV2, SLAMF1, LY86, RBPJ, MANBA, AMPD3, COL14A1, FAM25A, ADGRE1, CAMK2D, PDE3A, OSBPL3, PDCD1LG2, SLC45A4, CNOT2, RACGAP1, LIMS1, SSH2, EEF1A1, DEPTOR, SDHB, FOXP1, VAV1, FFAR2, MAEA, SLC39A8, ZRSR2, PIK3AP1, RPRD2, LAIR1, ESPL1, EDA, MAF, IL10RA, ITPR2, ATRN, ZBTB25, SCARB2, PLEKHH3, TCF12, FNDC3B, GPR137B, LGMN, N4BP1, TIFAB, PPIAL4G, RGL1, SRP14, CLRN3, FOS, CD300LB, FHAD1, RIN2, ATG16L1, EEPD1, C5AR2, AMN1, TECR, RIN3, HCK, TAS2R41, GNLY, PTAFR, GOLGA5, PPM1L, PRDM1, PIAS1, MBP, NLN, ARHGAP22, IFIT3, GPR3, LBR, RANBP9, CD163, IFNAR1, ZC3H12D, STAB1, RCBTB2, CTSL, NAA20, DEF6, ENSA, DPYSL2, MS4A6A, CD27, MACROH2A2, SH3GL1, CCL2, FGF21, ALOX5AP, NECTIN1, BAHCC1, SDC3, TXNL1, TPPP3, OLFML2B, CSF1R, LILRB4, EGF, C4BPA, KCNJ2, RBP2, STIM1, CAPZB, SPTLC3, PTPRO, NR1H3, MEF2A, TACR1, SRSF7, RNF135, C10orf95, PCBD1, SRBD1, CD34, NPL, RCN3, HGF
Column: elife-102659-supp1.xlsx-Table_S1-Unnamed_44

Paper: PMC12077879 (part 2 of 3)
